Source: Rummagene, which extracts columns of genes from supplementary tables. Genes are given as human symbols even where the study used another organism, and not in the table's order.

Genes (6): APC, CSF1R, FLT3, KDR, RET, TP53
Column: ijms-23-12129.nxml--Gene_ID
Caption: [5]. Despite using next-generation sequencing, no important genomic differences were observed between DK-MG sublines (**Table 1**)  NGS analysis of DK-MG sublines. Novel mutations detected by Ion Torrent™ Personal Genome Machine sequencing in DK-MGlow and DK-MG-high sublines, which had not been previously published in the Cancer Cell Line EncyclopediaCSF1RAPCKDRRETFLT3TP53

Paper: PMC9603514
